Paper: PMC12043085
Source: Rummagene, which extracts columns of genes from supplementary tables. Genes are given as human symbols even where the study used another organism, and not in the table's order.

Column: jci-135-184431-s106.xlsx-Table_S1-Unnamed_1
Genes (354): ERCC6L2 REL WIPF1 NCSTN GFI1 MASP2 TBX21 IKZF2 RNF168 DEF6 TNFRSF4 C8B POLE2 AIRE CD40 TOP2B BACH2 TYK2 IFIH1 RAG1 TLR8 FANCI AK2 RIPK1 TNFSF13 FAAP24 CFD NCF1 RAG2 G6PD RAD51C SBDS CFI CTNNBL1 PALB2 TFRC STX11 PTPRC POU2AF1 HELLS ATAD3A C8G LRBA TCN2 BRIP1 NCF2 IFNGR1 JAK3 G6PC3 IL17RC UBE2T IRF3 STN1 CARD11 FANCC C8A CARD9 FANCM C1S CEBPE UNC93B1 FAS BRCA1 LIG1 GATA2 C2orf69 IRAK1 FPR1 SAMD9L TICAM1 CD81 PSENEN RFWD3 RTEL1 SERPING1 SLC37A4 IL2RB TINF2 RNASEH2A ELF4 STAT1 CDC42 CD40LG ZNFX1 CD247 PIK3CG FANCE JAGN1 NFKB2 CXCR2 NSMCE3 TGFBR2 BLM RAC2 IFNG MRTFA NOS2 RASGRP1 SAMHD1 RHOG FANCA ITGB2 DKC1 SNX10 BLNK LAMTOR2 DNASE1L3 OAS1 FCGR3A RANBP2 FASLG TNFRSF11A C1QB NFE2L2 PIK3CD POLE CD55 LSM11 SASH3 CD59 FOXN1 TMC8 PRKCD ACP5 TBX1 ICOS NOP10 IKBKG FERMT3 SLC35C1 HAX1 RNASEH2B IRF7 SYK SRP54 C1QA MAP3K14 ALPI C9 PARN TRIM22 PSMG2 SMARCAL1 STIM1 IL6ST ITCH SLC39A7 IL6R GINS1 IRF2BP2 DNAJC21 MOGS CD46 STXBP2 CTC1 C1QC PSMB8 ADAR FANCB ZBTB24 PAX1 MAD2L2 IL7R NLRP3 ICOSLG PRF1 CTSC IL2RA SAMD9 LYST POLR3C CDCA7 CD28 NHEJ1 MYD88 IL12RB1 SP110 TLR3 ISG15 RORC KMT2A CFP STAT3 TIRAP IRAK4 CXCR4 CIB1 ADA RAD51 TNFAIP3 CR2 IKZF3 FOXP3 POLR3F IL2RG JAK1 CLCN7 FANCL TGFBR1 MCM10 XRCC2 SMARCD2 USP18 ARPC1B DBR1 IRF9 SPPL2A CCBE1 TGFB1 AP1S3 COPG1 TRAF3 AP3D1 NCF4 WRAP53 MAN2B2 LCP2 PDCD1 MAPK8 ITPKB CSF2RB IGLL1 ADAM17 CRACR2A RELB TNFSF12 USB1 FCHO1 TET2 ATP6AP1 MYSM1 C5 NBAS BRCA2 NHP2 NLRP1 PLEKHM1 NLRP12 POLR3A IKBKB CD19 APOL1 NFAT5 PSMB9 RBCK1 SRP72 C7 KMT2D EXTL3 CHUK TBK1 IKZF1 CYBA C6 UNC13D MTHFD1 MECOM TNFRSF9 MAGT1 FAT4 OSTM1 TMC6 IL17F TAP1 DNASE2 PTEN SH3KBP1 ELANE TRNT1 SKIC2 ADA2 NFKB1 SLX4 CD3D TLR7 PMS2 IRF8 SEC61A1 WAS IFNAR1 RNF31 CD79B CYBB IL17RA FERMT1 POLD2 HYOU1 FCN3 COPA CASP8 RELA ERCC4 RNASEH2C POLD1 IRF4 DNMT3B SLC46A1 MSN TCIRG1 HAVCR2 CASP10 C2 FNIP1 CLPB BCL11B DCLRE1C RPSA KDM6A IFNAR2 ACD FANCG SOCS1 C1R TNFSF11 CD79A CFB TP53 C3 CSF3R PGM3 CTPS1 STAT2 LAT CFH WDR1 TRAF3IP2 SLC7A7 STING1 RFX5 SPI1 EFL1 CYBC1 HCK FANCF IL18BP FANCD2 PIK3R1 ATM CTLA4 VPS13B CFTR ACTB CARMIL2 ZNF341 IFNGR2 IL23R ARHGEF1 TERT PEPD DIAPH1 OTULIN IL12RB2 THBD POLA1

Column: jci-135-184431-s106.xlsx-Table_S1-Unnamed_5
Genes (424): BCL10 IL17RA TNFAIP3 HELLS SLX4 NOS2 STN1 CD247 IL7R TET2 HMOX1 ERBIN IL10 FAAP24 IKZF2 DNASE1L3 FANCD2 JAK1 XIAP RPSA CSF2RA DNMT3B TRAF3 IFNG SOCS1 SH2D1A TNFSF12 STXBP2 BLNK RAG1 DOCK2 RNASEH2A SASH3 BACH2 STK4 TNFRSF13C CDC42 TIRAP C1R LAMTOR2 RFX5 TPP2 RFWD3 CFD ACTB CARD14 TNFRSF1A CD79B PSMG2 FANCA LYST SKIC2 IFIH1 STX11 IL2RA CIITA ADA2 SKIC3 NLRP12 GATA2 TRAF3IP2 JAGN1 PSEN1 ADAR TBX21 KMT2D ISG15 RNASEH2B ERCC4 TLR3 RFXAP MAP3K14 C1QC NCF2 CD55 RHOG IKZF1 SAMD9 C2orf69 RAD51 IL17F MAPK8 CARMIL2 CXCR4 ADA WRAP53 SLC46A1 XRCC2 FANCL MYD88 BTK FPR1 POLD1 FOXP3 CLPB LPIN2 TP53 C3 TCIRG1 FAS UNG TNFRSF11A UNC13D POLA1 SLC35C1 ZAP70 RAD51C ATAD3A CD27 UNC93B1 RASGRP1 SRP72 MOGS PSTPIP1 CSF2RB COPA CFB PNP ERCC6L2 MTHFD1 WIPF1 HAVCR2 SP110 THBD MECOM C8B LAT RTEL1 MCM10 C1QB C8G NFKB1 IRF4 SLC7A7 CSF3R MAN2B2 CARD11 SPPL2A NFE2L2 ATG4A PIK3R1 SYK ADAM17 IL23R CFP BRCA2 ITGB2 STAT3 POU2AF1 C2 RNF31 IL12RB2 NFAT5 INO80 RNF168 TOP2B SRP54 CHD7 FNIP1 TICAM1 IRF8 KDM6A HCK B2M G6PC3 CIB1 IL2RB MRTFA IRF3 POLR3A FCHO1 ITCH AP1S3 CTSC OSTM1 DCLRE1C FOXN1 CLCN7 REL PIK3CD TERT FERMT1 EXTL3 HYOU1 MSN IKBKG FCGR3A SEC61A1 C9 IFNAR1 ZBTB24 IKBKB PMS2 C8A CHUK IL10RA PEPD FANCI IL36RN GFI1 CD19 IFNGR2 LIG1 CDCA7 USP18 LCK NFKB2 ITPKB TAP1 CD3G IL6R IL12RB1 TCN2 CEBPE ARHGEF1 CD70 APOL1 FANCE CYBB LCP2 CD40LG CTC1 TYK2 ACD IL12B SBDS RORC FASLG ELANE BLM MAGT1 CD81 LRBA USB1 CORO1A CR2 SPI1 IL17RC CFTR POLR3F NBAS RANBP2 CD3D IL18BP CD8A TBK1 TGFB1 NCF4 ATM C6 ORAI1 SERPING1 CYBA TFRC CXCR2 NHEJ1 TMC6 SNX10 CASP10 BRIP1 MAD2L2 SMARCAL1 HAX1 TTC7A SH3BP2 PDCD1 NLRC4 ACP5 ITK MCM4 RAC2 IL6ST CYBC1 TNFRSF4 NSMCE3 MS4A5 NLRP1 CFI TNFSF13 STIM1 IKZF3 AICDA CD40 SMARCD2 DNASE2 PAX1 RBCK1 TRNT1 LIG4 STAT1 C1S TMC8 FERMT3 PSMB9 IFNGR1 BCL11B PLEKHM1 MSH6 COPG1 RIPK1 VPS45 FANCM POLD2 EPG5 DBR1 WDR1 SLC39A7 RELA CD28 FANCF RAB27A OTULIN POLE2 ARPC1B DKC1 PRKCD TNFRSF9 NCF1 AK2 RAG2 PRKDC CASP8 MALT1 TCF3 STING1 DIAPH1 EFL1 OAS1 CFH SEMA3E SLC29A3 RNASEH2C GINS1 CARD9 G6PD TLR7 FAT4 TGFBR2 VPS13B CD3E TNFSF11 IFNAR2 POLE SAMD9L STAT2 RHOH IRF9 ELF4 ZNF341 KMT2A NCSTN C7 RFXANK IRAK1 CTLA4 AP3B1 PTPRC TNFRSF13B IRF2BP2 IL2RG NOD2 SH3KBP1 SPINK5 NFKBIA MYSM1 PLCG2 BRCA1 MEFV TLR8 CTPS1 IRAK4 ZNFX1 FCN3 FADD UBE2T AIRE ATP6AP1 PGM3 TINF2 WAS MVK ALPI PSENEN NLRP3 POLR3C TGFBR1 RELB IRF7 CD46 ICOS IL10RB PSMB8 IL21R DEF6 JAK3 PTEN CCBE1 CD59 TBX1 FANCC MASP2 FANCB TRIM22 SAMHD1 IL21 PALB2 CD79A C1QA CRACR2A STAT5B PARN ICOSLG TAFAZZIN FANCG AP3D1 C5 LSM11 DNAJC21 DOCK8 IGLL1 PRF1 IL1RN PIK3CG CTNNBL1

Column: jci-135-184431-s106.xlsx-Table_S1-Unnamed_6
Genes (378): VPS45 KMT2D CRACR2A FERMT1 IRAK4 ADAM17 POLR3C WRAP53 FOXN1 DOCK2 ADA KDM6A CFI NLRP1 COPA FERMT3 HAX1 ACP5 FASLG SBDS TBX1 TNFRSF9 CLCN7 IL17RA CYBB ICOS CARD11 FCGR3A ERCC6L2 OSTM1 FOXP3 COPG1 CFD TNFAIP3 POLR3F RNF168 RELB PRKDC LIG1 DOCK8 BRIP1 HCK XRCC2 PALB2 UNG SERPING1 ZBTB24 IFNAR2 ICOSLG PSTPIP1 SYK SAMHD1 ITGB2 LIG4 FANCF G6PD ERCC4 TAP1 PSMG2 DCLRE1C CARD9 RBCK1 LSM11 TNFRSF4 STN1 GFI1 BLNK PSEN1 C7 FANCM FANCL IRAK1 IRF4 ITPKB RELA SP110 ACTB C1QA TYK2 BACH2 C8A MYSM1 ARPC1B PARN RNASEH2C CD59 BLM PTPRC POLA1 FANCI FANCA LRBA AP3D1 MALT1 DNAJC21 SEC61A1 CSF2RA TGFB1 SNX10 TMC8 CD3E RNASEH2A G6PC3 TCIRG1 ARHGEF1 TMC6 IL6ST MAGT1 IKBKG PIK3CG CTNNBL1 CD19 TCN2 NFAT5 TNFSF12 RTEL1 IL2RB ATAD3A IL2RG C2orf69 CD28 TRAF3IP2 STAT1 IL23R TNFRSF1A NFE2L2 NFKB1 IKZF2 CCBE1 NCF4 IRF7 POLE2 UNC93B1 DNASE2 RORC UBE2T SRP54 AK2 FAS TRNT1 TLR7 CD81 C1QC CXCR2 POLD2 SRP72 FCHO1 FNIP1 IL17F RNF31 NCF2 CARD14 USP18 TFRC ZNF341 CD79B TRIM22 SMARCD2 CD55 B2M MAP1LC3B2 NOD2 STAT2 RFWD3 TINF2 CLPB PIK3CD HELLS DNASE1L3 SKIC2 POLR3A HAVCR2 TET2 IL17RC LYST IFNGR1 LAMTOR2 IKZF1 DBR1 IKBKB MOGS CFB MECOM IRF3 FANCG BCL10 RAC2 SKIC3 MTHFD1 SLC7A7 JAK3 MASP2 CARMIL2 CD8A IL36RN TNFSF13 PEPD IL2RA RIPK1 DKC1 C1S TGFBR1 CYBC1 CSF2RB EXTL3 USB1 IL18BP RASGRP1 LAT TNFSF11 IFNG RAG1 MAPK8 CD247 IKZF3 CD3D CTPS1 WAS NLRP12 AP1S3 TICAM1 SAMD9 TREX1 TLR3 FANCD2 POU2AF1 ISG15 TNFRSF11A C2 IL12RB2 SMARCAL1 JAGN1 OTULIN ZNFX1 CD46 STING1 STX11 IRF8 STIM1 RFX5 TBK1 REL TLR8 IFNGR2 CEBPE C3 MAP3K14 PAX1 RAB27A VPS13B PSMB8 FANCB DIAPH1 KMT2A PRKCD NSMCE3 TIRAP NBAS CTSC C5 C8B PDCD1 PSENEN CDCA7 IL6R SLC39A7 IL12RB1 CD40LG TGFBR2 C9 STAT3 TOP2B MYD88 SLC29A3 TRAF3 MRTFA PLCG2 CXCR4 CD3G ALPI C1R C6 STAT5B CFH RHOG DNMT3B EFL1 ADA2 CD40 NOS2 LCP2 CTLA4 CD79A TERT TBX21 FAT4 PLEKHM1 IFNAR1 CHUK SLC46A1 RNASEH2B HYOU1 NCSTN ELF4 IL7R PIK3R1 JAK1 PRF1 SH3BP2 RAD51C ATP6AP1 BCL11B IRF9 CTC1 SLC37A4 FAAP24 CFP SPPL2A NFKB2 NCF1 BRCA2 CIITA C8G PMS2 PSMB9 CIB1 FANCC CDC42 ATM SLX4 SOCS1 TP53 CSF3R STXBP2 C1QB SAMD9L RPSA SH3KBP1 RAD51 WDR1 OAS1 GATA2 PGM3 PTEN CFTR IGLL1 CASP8 THBD MSN ELANE AIRE LPIN2 CASP10 ACD NLRP3 IRF2BP2 CYBA WIPF1 MAD2L2 GINS1 APOL1 NHEJ1 IFIH1 SASH3 DEF6 POLD1 MAN2B2 ITCH RANBP2 UNC13D FANCE FCN3 SPI1 BRCA1 FPR1 SLC35C1 MCM10 RAG2

Column: jci-135-184431-s106.xlsx-Table_S2-Unnamed_1
Genes (38): CCBE1 WDR1 BLK ADA ATAD3A BRIP1 FNIP1 AIRE FANCA TCIRG1 FANCC CTC1 GFI1 HYOU1 USB1 FAT4 VAV1 RFXANK TNFRSF11A EXTL3 CARD14 WIPF1 MCM10 BACH2 STIM1 RASGRP1 LYST SEC61A1 FPR1 FANCI SH3BP2 VPS13B SEMA3E STK4 IL12RB2 UNC13D CD3D SNX10

Column: jci-135-184431-s106.xlsx-Table_S4-Unnamed_1
Genes (168): FYN ARID1A TP53 RYR2 PRDM1 MUC16 DSCAM CACNA1E AKAP6 UBR5 XIRP2 SGK1 PTPRK TBL1XR1 NOTCH1 CD58 FAT1 NDST3 COL24A1 SSC5D COL6A3 ITPKB KMT2A CSMD3 SRRM2 NRAS TTN EYS KLHL9 CD40LG DMD STAT3 VCAN HRNR XPO1 SMAD6 USH2A STAG1 ZC3H12A GRID2 PTPN2 FSTL5 SLC6A15 ATM NCKAP5 SALL3 STAG2 STAT1 SPEN DNMT3A CHD8 ROS1 CDH20 FSIP2 SYNJ1 COL11A1 ARNT2 UBA1 JAK1 CCL22 WDFY3 FLT3 FASLG SLC9A6 ZNF585B ATR PRKCB H2BC4 LRP1B PTCH1 OTOG DNAH5 FBXW7 PDCD1 TNFRSF14 CCL2 SEPTIN4 NEB PTPRD EEF1A1 NRP1 ADCY3 PCDH15 ARHGAP25 NOTCH2 SOCS3 FAS DNER DDX3X ADAMTSL1 STAT5A FAT2 CNTNAP2 KDM6A MYO18B JAK3 KY TENM3 PDGFRB AUTS2 PTK2 CHD2 TNFAIP3 CARD11 PLA2G4C CAD PIK3R1 TP63 SOCS1 POT1 KMT5C DGKB ITGAL WASHC5 NRP2 GLI3 NCOR2 RP1L1 OLFML2A CHD9 PCDH11X KRAS SORCS3 CDC25B EPHA7 KLF2 DDX59 PCLO SULF1 FAT3 KMT2C ABL1 STAT5B HTT ARID1B TCTN2 KDR SVEP1 MYC TLR8 DAPK1 CDKN2A VAV1 STAT6 TAF1 HERC2 FAT4 NLRP3 PCDHA11 COL3A1 CCND3 CACNA2D3 ANGPT2 SETD1B RHOA ABCC9 B2M CUX2 ASXL3 PCARE SYNE1 NFKBIA BCL11A GRM7 LAMC3 SETDB1 SMARCA4 KMT2D

Column: jci-135-184431-s106.xlsx-Table_S4-Unnamed_2
Genes (166): KLHL9 DNMT3A CUX2 PIK3R1 AUTS2 DSCAM SETD1B EPHA7 ARID1A CD58 DDX3X SLC6A15 NRP1 ADAMTSL1 OTOG TP53 ZC3H12A FLT3 DDX59 TNFRSF14 NCKAP5 WDFY3 KMT2C MUC16 KMT5C STAT5A ABL1 NCOR2 OLFML2A PDCD1 TENM3 TP63 PTPRK TBL1XR1 EEF1A1 STAT3 ARHGAP25 CARD11 GLI3 JAK3 DNAH5 UBA1 GRID2 COL11A1 ASXL3 ANGPT2 FAT4 PDGFRB LAMC3 PRKCB NEB CD40LG STAT5B FAT3 SORCS3 ADCY3 COL24A1 FAS FYN CDKN2A STAT1 VAV1 COL6A3 NDST3 CCL2 NOTCH1 MYO18B SYNJ1 PCARE SSC5D RP1L1 ARNT2 PTK2 STAG2 DGKB FBXW7 PCLO ARID1B LRP1B ATR CACNA1E SLC9A6 CHD2 FSIP2 NFKBIA TLR8 PTCH1 SETDB1 KY KDR SGK1 STAT6 ABCC9 HERC2 HTT FAT1 SOCS1 KRAS DMD PTPN2 XPO1 KDM6A USH2A SMARCA4 VCAN ROS1 DAPK1 ITGAL PLA2G4C JAK1 HRNR RYR2 POT1 UBR5 CCND3 GRM7 SOCS3 CCL22 STAG1 SVEP1 CAD ZNF585B BCL11A PCDH11X TAF1 CNTNAP2 SPEN ITPKB COL3A1 SYNE1 ATM SULF1 NRAS FAT2 EYS PRDM1 TCTN2 PCDH15 PTPRD SALL3 NRP2 SMAD6 FASLG KLF2 TTN KMT2D NOTCH2 MYC CDC25B XIRP2 TNFAIP3 SEPTIN4 CHD9 RHOA WASHC5 FSTL5 PCDHA11 CHD8 AKAP6 DNER CSMD3 B2M KMT2A CACNA2D3 CDH20 SRRM2

Column: jci-135-184431-s106.xlsx-Table_S11-Unnamed_5
Genes (199): PSMB5 ZNF239 CNTLN COL4A1 QNG1 JADE3 CDK20 GPSM1 ZNF211 CD163 PHF21B TNFSF14 GPR153 KPNA7 AGGF1 KCNK1 ZNF304 TPST1 SLC39A14 SLC2A4 GRAMD1A SELENON ANKRD35 ENO2 ZDHHC1 NACC2 HOXD8 PLXNB2 KIR2DL1 PLXNB1 ZNF530 NXPH4 AQP9 MIER2 LILRA2 NCS1 GLB1L2 PINLYP IL17F PLEKHA7 TTYH3 STX1B SLC19A3 EGFL8 ADGRE2 CALHM1 SLC44A2 NSMF TMPRSS11F ALDH4A1 BBS5 CHD5 ZNF846 ZNF547 FAM151B HRNR CCDC181 U2AF1 ENOX1 EVA1C MAMDC4 S100A9 METRN SLC12A7 AKAP3 KCNQ5 MINDY4 TCTN2 CTPS2 KRABD3 IGF2BP1 ZNF480 ICAM5 VAV2 TRIM54 MAST1 GBGT1 DERL3 EPOP TNFRSF11A CDK18 PANX2 POU2F3 NDP AZIN2 ZNF614 PNMA6A KIF7 ATN1 HACD4 ZNF548 DUSP2 ZNF254 PPP1R26 CDR2L NUP62CL RAB26 SMAD1 TOMM34 MYADM LIMD2 CLIP2 TNFRSF25 ARL4D NT5DC2 RGMA OLIG3 FAM169A SLC45A3 GOLGA6L7 CGB2 APOC4 KIF26A PSG6 SOX13 ZSCAN5A KLRC1 KCNIP3 MAP10 CD5 ZNF182 NCKAP5L ZNF605 KCNA1 FAM124A ATP1A3 BRD3OS PBDC1 TNFSF9 SLC39A4 FBXO6 TMEM54 TMEM145 ZNF699 MPP3 LRTM3 HSD17B12 BCAR1 GABBR1 ZNF700 CPNE3 RGPD1 RAB3IL1 ZNF792 CERCAM SLC29A3 TBC1D16 PGBD5 RPL7A SAMD11 SLC6A8 NTSR1 SLC29A2 TRAPPC2B GABRG1 LRRC8E CCL20 PLA2G4A ZNF391 PHC1 CDC42EP1 SACK1H PAQR7 ZFP92 GSTP1 ARHGAP6 ZNF630 PPT2 AMER2 PDZD2 ZNF550 C3orf62 SPOCD1 UQCRHL LONRF3 ZNF225 FUZ ZNF416 KDM4D P2RX5 ZNF426 DBN1 REEP2 LTBR NRIP3 FSD1 RGS12 DMBT1 TUBG2 PLEKHG5 RELL2 CEP170B ADA NUDT11 ZNF45 CASZ1 SNAP25 ALPL ADM2

Column: jci-135-184431-s106.xlsx-Table_S11-Unnamed_10
Genes (643): LTB ZNF808 BEX4 KCNK6 SETD1A PLAU ICA1 TXNL1 DRAXIN ERLEC1 ELFN2 ATP2A3 FHAD1 TRAPPC2B BAHCC1 SLC16A10 C5orf22 ZNF329 SEMA7A B9D2 GAS7 SIGLEC14 SVIL RTL8A KIAA1549 TMEM126A CD9 BLK PLEKHA5 NDUFA1 MTERF1 ZNF442 MICAL2 RALGPS2 FZD6 BACE2 PLEKHO1 HEPACAM JAZF1 CYP7B1 ORAI2 PPP4R1 PIK3R5 PEX5L ZFAND4 MARK1 RGS13 LCMT2 TSKU GRAMD2B CNTNAP2 NSMCE2 TLE3 PLXNB3 TLCD5 COL4A5 HRH4 FAM89A MYCL SYNJ2 FAM135A CPE ZNF778 ECHDC2 ZNF439 ITGB2 TIAM1 ZNF43 ADAMTS1 KDM5D FBXO25 ZNF615 LAIR1 COX16 DUOX2 LST1 DUSP15 ANTXR1 SPRY4 PMCH MEST SRPK3 PRKCE IQGAP3 SLAMF6 SYNJ2BP MEGF8 RGS8 CTH GIMAP5 C16orf54 CD5 INPP5A ZNF234 CCDC88A KRT72 EMID1 VRK2 CCNG1 MGST1 TAF1D ZNF547 CHFR TIMP1 AFF2 ALKBH3 ZNF320 LTBP1 ZNF736 USP9Y KCNK17 TESK2 ZFP30 ATP1B1 ODAD1 RTN4R GIMAP6 DMD GRAP PTK2B PLA1A ID3 PHKA1 WWC2 SMN2 EMP3 ZKSCAN4 RGMB PVR MAPDA IGFBP4 GLUL EPDR1 PRRC2C MFSD12 AQP3 MYH10 NRGN GAD1 PLAC8 RGS3 MAGED1 MRAS ZNF222 MRPL10 TNF GOLT1B IRS2 P2RX1 JUP ZNF772 LAX1 BICC1 ZNF845 RFX3 NKD2 PSMA8 TEX19 ZFY TYRO3 SCRN1 CDC42BPB TLE6 WDR35 KCNAB3 ZBTB16 CASKIN2 PRXL2A ZNF235 OLIG3 BMF GRAP2 POGLUT2 PABPC4L MGAT4A SPTBN1 GUCY1A1 PDX1 CXCR5 MPP1 NDUFA11 FXR1 PMEPA1 MPDZ MDH1 SMIM30 TESPA1 EI24 FMNL3 PALD1 PTPN1 ITGA3 PTPRE ZNF83 ZNF391 LRP5 FAR2 NFE2 TMEM26 H2AB3 ZNF304 CTDSPL INTS7 CFAP36 NEURL1B TCEAL4 ZNF813 GTSF1 ENAH SERPINE2 PDGFRB MSRB2 PTPN14 KCNK5 SIT1 NCOR2 B4GALNT3 PNMA2 SCML2 DGCR2 FGF13 CCDC74B FLT1 STRA6 KCTD12 RTKN2 AKR1E2 PNPLA4 ZNF28 LRRC38 PLS3 MTMR8 NRP2 GSPT2 AEBP1 KCMF1 SOS1 CAVIN3 KLHL12 ADORA2A OPRK1 ZNF230 LLGL2 LPAR5 TPST2 ATP6V1E2 SPINT1 ZNF579 GNB4 OSCP1 EPHA1 MYO18A AMOTL1 DGAT2 SWAP70 APOD YOD1 ABTB3 ALDH1A2 CRABP1 CD3G SLC43A2 ZNF841 FAM43A TGFBR2 NECTIN2 LAT SPR ZNF277 NAP1L3 SLA2 NRP1 PTGS2 NCKAP1L ZNF836 RGS12 LCE1C BRINP2 ZNF132 RFTN2 KREMEN1 SAT2 EDA2R RUMY2 APOBR ZNF141 MDFI KIF7 WT1 KLF10 REG4 NKIRAS1 YBX3 ZNF468 RIMS3 PLCH1 CLDN12 MYO7B CAMK1 ZNF347 PLEKHA8 MX1 CD82 EPHB6 TEX15 DAPK1 INHBC CPA5 MICAL3 IQSEC1 LAPTM5 RPL38 NEK2 KIAA1671 PIMREG ANXA8L1 NDST1 TSPO SLC16A3 APBA1 PPP2R5A NOTCH1 PRR5 RAPGEFL1 PALM ZNF175 HASPIN ARPP21 CNR1 TAMALIN CACNA1F EDRF1 MPPED2 PFKFB2 NCOA5 CA8 ZNF512B SLC43A3 ZFP41 TMEM86A RIMS2 MOGAT2 F8A2 LRWD1 RPL36 SORT1 PPWD1 ZNF629 NFIB GPR157 RPL27A GRIN2D RHPN1 CD79A LRRTM4 GNA11 DBN1 L1CAM FLVCR2 NLGN4Y BTBD3 PNRC2 USP40 TIMP2 ZNF226 ZNF197 ZNF829 CXCR3 CRACD SBF2 NPB CLIC2 PCBP2 SYTL1 ATP10A EPRS1 PARM1 TCEAL8 JCAD SLC50A1 ZNRF1 SLC12A5 CD3D H2BC15 PALM2AKAP2 IFT81 IFT43 TRIM44 ZNF611 TIPE2 NETO2 ENC1 ITM2C PIAS2 POMGNT2 P2RX7 PDLIM2 OCIAD2 NEXMIF CYB5A MAGI3 GNA15 ITGAE ELAVL4 ZNF701 RPL37 ZBTB7C RFX8 LBH ACSM2A TANC1 P2RY8 ZBED3 BMP2 ADI1 CD1D ACSF3 CLIC4 MINDY3 CCDC74A NUDT11 GPHN GIMAP1 EIF1AY WHRN FXYD2 CD84 GDPD5 GLMP ZNF888 FKBP14 TXNDC11 AIF1 UTY ARMC9 USP6NL ZNF497 ZNF606 RMI2 LHFPL3 NIBAN2 CD160 RAB43 CBS TPM1 TAL1 SNX19 LGALS3BP STAMBP SERPINH1 IRX3 ZNF525 NT5DC1 BCL11A GATA2 SIM1 PSMA1 TPCN2 BEX1 NCS1 IFT70A NPTX1 TANC2 RETREG1 LITAF BCR TBC1D12 CC2D2B SF3B6 KIF21B APBB1 ZNF592 NDN SORL1 ZNF71 LCE1F AAR2 TTC9 ARHGEF11 STS ZNF550 BASP1 TTC32 RAB32 LAMC1 GATAD2A ZNF530 ACOT11 UNC13B LGALS9 SLC30A4 ARHGAP9 EMILIN2 EIF2A PARD3 ZNF419 ENTREP2 CD3E HVCN1 MACROD1 GPX7 RHEX CD6 GPAT2 CKAP4 ACTN3 ZFPM1 SERPINE1 ACTN1 FBXO48 FAM169A SPATA12 RORC ZNF426 CCL28 ZNF726 THBS1 SCML1 MAML3 KDM5B ZNF264 GDI2 ACVR1B MAP1B PHGDH AHDC1 RUMY1 SEPTIN5 MPZL3 DTNB PAX8 PREX2 ZC4H2 SBK1 DCT DSG2 ZNF492 MBNL2 MKRN3 HADHA BIN1 HMCES HEMGN PRIM1 KLHL25 TELO2 NPTXR CARS1 LRP12 VEGFC AKR1C3 HRK TRIM22 MAGEH1 PTPRF RASSF2 CTNND2 ZNF283 PAIP2B CLNS1A TRIM7 MRC2 DHRS3 PIGM BCCIP MNAT1 GLDC LTBP3 RPL29 AXIN2 IFNLR1 TCF7 BEX3 PBX4 ST6GALNAC1 EEF2 KIFC3 MEOX1 VLDLR HHIP CD4 CDC42EP4 DDX3Y NAP1L1 SLC66A3 MCRIP1 ZNF607 STAC PC YIPF4 PUDP ITGA5 PPA1 STK33 SPOCK1 RDH10 LIN28B TNFRSF21 TMSB15A KCNA6 CALD1 MYT1 NDST3 ELOVL4 OCRL RAVER2 SLC27A6 HMGB3 ANKRD11 PCCA TNFRSF25 LRATD2 SCMH1 SPRED1 OR2I1 CTSH ZNF681 SLC7A3 LXN FYB1 XKR8 ITGA6 APP PTPRG BLOC1S1 DCBLD2 ZNF595 RPS4Y1 ZNF816 GPC2 ZNF134 ZNF549 PTH2R PAH LAMA3 KRT73 WFS1 P2RX5 FAM110C GLYCTK NSG1 SOAT2 ARMCX2

Column: jci-135-184431-s107.xlsx-Fig_4D-Fig_4D
Genes (30): DNMT3A TNFAIP3 KRAS KDM6A STAT6 DDX3X NEB PCLO KMT2C CACNA1E VCAN NOTCH1 KMT2D STAG2 TP53 KMT5C CREBBP UBA1 CHD2 TET2 POT1 STAT3 KDR STAT5B NRAS LRP1B SEPTIN4 CSMD3 XIRP2 TTN

Column: jci-135-184431-s107.xlsx-Fig_4E-Unnamed_0
Genes (44): TCIRG1 POT1 KDM6A SEC61A1 DDX3X KMT2D KDR GFI1 TNFAIP3 LRP1B VAV1 STAT5B KRAS STAT3 TP53 AIRE CARD14 SEPTIN4 DNMT3A CACNA1E NOTCH1 CREBBP PRF1 CSMD3 ATAD3A BLK TET2 XIRP2 VCAN UBA1 KMT5C CHD2 BACH2 CTC1 STK4 TTN SEMA3E KMT2C NRAS PCLO SH3BP2 STAG2 STAT6 NEB

Column: jci-135-184431-s107.xlsx-Fig_S6-gene; jci-135-184431-s107.xlsx-Fig_S7-gene
Genes (8): SOCS3 STAT5A SOCS1 STAT3 STAT5B TP53 STAT1 PTPN2

Column: jci-135-184431-s107.xlsx-Fig_S8-Unnamed_0
Genes (79): SYNE1 COL6A3 HERC2 FBXW7 GLI3 RYR2 SALL3 STAT5A UBA1 TBL1XR1 PTPN2 SORCS3 TP63 CACNA1E XIRP2 PLA2G4C RP1L1 DNMT3A EYS STAT1 BCL11A SULF1 VCAN ITPKB EEF1A1 DNER PTK2 DGKB TET2 DDX3X DSCAM CDKN2A ADAMTSL1 CCND3 CDH20 FAS TTN PRDM1 NOTCH1 UBR5 ASXL3 USH2A PCLO ATM DDX59 KLHL9 MYC AUTS2 PDGFRB SETDB1 CARD11 ARID1B DNAH5 PCDH15 TNFAIP3 TNFRSF14 CSMD3 SOCS1 HRNR MUC16 ARID1A SGK1 NRP1 SOCS3 PTPRD STAT5B CDC25B KMT2D SYNJ1 SMARCA4 XPO1 TP53 STAT3 FLT3 ATR FYN SPEN ROS1 PTPRK

Column: jci-135-184431-s107.xlsx-Fig_S9B-Unnamed_0
Genes (31): NRAS KMT5C CREBBP XIRP2 VCAN STAT5B SEPTIN4 NEB STAT3 CHD2 KDM6A DDX3X DNMT3A TTN KMT2D POT1 PCLO STAT6 KRAS KMT2C CACNA1E UBA1 KDR TP53 LRP1B ID1 TET2 STAG2 TNFAIP3 CSMD3 NOTCH1

Column: jci-135-184431-s107.xlsx-Fig_S11-gene; jci-135-184431-s107.xlsx-Fig_S13A-gene
Genes (7): STAT5B STAT5A SOCS3 STAT1 SOCS1 STAT3 PTPN2

Column: jci-135-184431-s107.xlsx-Fig_S12-gene; jci-135-184431-s107.xlsx-Fig_S13B-gene
Genes (14): CD5 CD247 NCOR2 CD3E SYK CD2 CD4 ZAP70 CD8A CD3D LAT CD3G LCK CD6
